Gene lists read by software from the paper's tables and supplementary files (Rummagene). Names were converted to human gene symbols, whatever the organism studied; row order is not kept.

Genes (52): BMP5, IGF1, DLL1, CSF2, PDGFB, FGF2, CD44, PTN, WNT3A, IGFBP2, GAP43, VCAM1, TNFRSF11B, ECM1, ALCAM, GPNMB, BMP3, IL6, LEP, PECAM1, ICAM1, TNF, WNT10A, HGF, IL7, CEACAM6, NRG1, COL23A1, FLT3LG, FGF6, IL1B, BMP6, BMP4, VTN, KNG1, TGFB1, TNFSF11, DLL4, CCN2, BMP7, TGFB2, JAG1, IL15, SHH, VEGFA, CXCL8, AREG, CXCL12, CXCL1, IGFBP3, ANGPT2, FASLG
Column: v1.xml--Name_of_Material_Equipment

Paper: PMC6736605
